Paper: PMC5671673
Source: Rummagene, which extracts columns of genes from supplementary tables. Genes are given as human symbols even where the study used another organism, and not in the table's order.

Column: BMRI2017-2421585.nxml--Symbol
Caption: the Trireagent (Sigma-Aldrich) protocol, and the quantitative and qualitative control was performed using the Nanodrop-**1**  Toll-like receptor genes role and primers sequence used for qRT-PCR analysisTLR1TLR2TLR4TLR6TLR8TLR9TLR10
Genes (5): TNF GAPDH IL1B IFNA1 IL6
